Paper: PMC12597969
Gene lists read by software from the paper's tables and supplementary files (Rummagene). Names were converted to human gene symbols, whatever the organism studied; row order is not kept.

Column: CTS-18-e70384.nxml-TABLE_1-Target
Genes (13): FOLH1, FAP, GPRC5D, ERBB2, MSLN, CD19, SSTR2, TNFRSF17, DLL3, GPC3, CDH3, EGFR, STEAP1
